Source: Rummagene, which extracts columns of genes from supplementary tables. Genes are given as human symbols even where the study used another organism, and not in the table's order.

Genes (46): ASGR1, ATP6V1B1, BHLHE41, CA7, CASKIN2, CCDC142, CCDC3, CIMIP2C, COG3, CTDSPL2, DIPK2B, DMWD, DPF1, DSG3, EFNA3, EFR3A, EXOC3L2, GALNT5, GDF2, IGFBP1, KDELR3, KLK11, KREMEN2, MATR3, MOGAT2, MSANTD1, OLIG3, OPTC, OR12D3, PAK5, PCDHGB7, PIGK, RASGRP1, RASL10A, RNF19A, SLC30A3, SOX4, SPNS1, TDO2, TIMM10B, VSTM4, YTHDC2, YTHDF3, ZDHHC20, ZNF497, ZNF771
Column: mmc2.xlsx-Supplementary_Table_2-Unnamed_1

Paper: PMC11532806
